Paper: PMC11306790
Source: Rummagene, which extracts columns of genes from supplementary tables. Genes are given as human symbols even where the study used another organism, and not in the table's order.

Column: skae206.nxml-Table_2-Gene1
Genes (5): MUC1, BGLAP, MUC2, GAPDH, TJP1
